Paper: PMC11387551
Source: Rummagene, which extracts columns of genes from supplementary tables. Genes are given as human symbols even where the study used another organism, and not in the table's order.

Column: mmc1.xlsx-Supplementary_Table_2-Unnamed_1
Genes (33): CASP8, BAK1, CASP1, IRF1, GZMA, ELANE, TP53, DHX9, CHMP2A, IRF2, HMGB1, CHMP3, GSDMD, ZBP1, APIP, CHMP2B, AIM2, CASP4, CASP5, TP63, BAX, CYCS, CHMP4A, IL18, CHMP6, CHMP7, NLRP1, IL1B, CASP3, GZMB, IL1A, GSDMB, NAIP
